Paper: PMC10963362
Gene lists read by software from the paper's tables and supplementary files (Rummagene). Names were converted to human gene symbols, whatever the organism studied; row order is not kept.

Column: 41392_2024_1773_MOESM1_ESM.docx-2-Target
Genes (7): FOXP3, CD4, CD68, NCAM1, CD8A, CD274, CD163
